Paper: PMC8523518
Source: Rummagene, which extracts columns of genes from supplementary tables. Genes are given as human symbols even where the study used another organism, and not in the table's order.

Column: 41419_2021_4251_MOESM1_ESM.docx-0-Name
Caption: kit (Thermo). The cDNAs obtained were combined with gene-specific primers listed in Supplementary Table **S1**  Supplemental figures
Genes (5): ACTB, ATG12, BECN1, PHLPP1, PHLPP2
